Paper: PMC5695603
Source: Rummagene, which extracts columns of genes from supplementary tables. Genes are given as human symbols even where the study used another organism, and not in the table's order.

Column: pone.0187699.s001.xlsx-Genes_used_in_filter_strategy1-Gene_symbol; pone.0187699.s001.xlsx-RefSeq_mRNA_and_Genes-Gene
Caption: available literature. This list comprises a total of 126 genes and is available in **S1 File**  List of 126 genes.An excel workbook with information concerning the genes names and genomic location.(XLSX)  Click here for additional data file
Genes (125): KLK10, SERPINE1, F2RL2, KNG1, PROCR, SERPINE2, CRP, KLK11, F13B, TNF, PDIA2, PTGIS, STX2, VTN, ITGA1, C4BPA, GP5, KLK12, GP9, SAA2, PLAUR, PROS1, HNF4A, VWF, F9, RGS7, IL13, HABP2, KLK4, SELP, SHBG, NCOA1, SAA4, F5, FOXA2, UGT1A1, CD36, IL4, F8, KLK9, SCARA5, UGT1A9, F3, SERPINA5, F2RL1, KLK1, PROC, HIVEP1, HRG, SELE, NQO1, IL6, F2, KLK6, F2RL3, APOH, GP6, F11, PLAT, PTGIR, KLK2, KLKB1, KLF2, SERPINF1, ITGA2, TFPI, FGA, USF1, THBD, KLK13, NR1I2, UGT2B7, ANXA5, CYP3A5, SAA1, PLG, TNFRSF11B, PF4, KLK3, F2R, STAB2, PLAU, KLK14, UGT1A3, ITGB3, TFPI2, GP1BB, SERPINA10, CPB2, CYP1A2, F12, VKORC1, FGG, GAS6, ITGB2, SERPINB2, CYP4V2, ADAMTS13, FGB, GP1BA, SERPINC1, THBS1, KLK5, C4BPB, ITGA2B, GGCX, CYP2C9, SERPINA1, F7, KLK15, SULT1A1, F13A1, SERPING1, KLK8, EFEMP2, TC2N, MFGE8, PROZ, SERPINF2, F10, SERPIND1, IL1A, SPP1, NOS3, KLK7

Column: pone.0187699.s003.xlsx-Reported_variants_Sanger_seq-Gene
Caption: affected member from family D for whom no whole exome sequencing data were available (**S3 File**)  Results of Sanger sequencing in affected and unaffected family members for all candidate variants.(XLSX)  Click here for additional data file
Genes (72): IRF3, ABCA5, SLC16A6, DOCK11, DKKL1, TARBP1, POLQ, SLC26A5, GPRC5C, VLDLR, STX2, PROZ, ZC3H7B, LRPPRC, LRP5, SLC12A8, CHD5, ANKLE2, GNPAT, WDR74, TRPM4, PRKD2, RIMBP2, TRAK1, UNC5A, CAPN15, SCYL1, IGSF3, ZNF816, MUC4, SLC52A3, NAGPA, PHLDB2, LRRN3, TNK2, MAP3K6, CEP170B, TRIM41, ZNF277, FUT1, SPTBN2, KLK11, KASH5, KLK8, NOL11, APOH, RASAL3, PTPRD, ITGB3, PC, PPL, STXBP5L, IFT57, RHBG, SMARCA2, CFAP74, RAB37, ARF5, EPG5, PLEKHH2, ZCWPW1, FLRT1, NEBL, FSCN3, AHNAK2, BRD10, GAB1, DDX17, PLXND1, BRD3, ZDBF2, SRBD1

Column: pone.0187699.s002.xlsx-SNPs_result_filter_strategies-Gene
Caption: K, which we considered not relevant for further analysis (details can be found in **S2 File**)  Variants shared by all affected members.An excel workbook that includes the following information: all variants retained for manual inspection after applying the 3 filter strategies, all variants shared by family members with Filter = PASS, and (iii) all variants shared by family members with Filter = NO PASS. All variants validated with Sanger sequencing are discernible. Please note that some of these variants did not follow our filter strategies described in the manuscript.(XLSX)  Click here for additional data file
Genes (71): AHNAK2, KCNAB2, DKKL1, UNC5A, IRF3, DDX17, DOCK11, CAPN15, SRBD1, TARBP1, ZDBF2, SLC52A3, PPL, STXBP5L, ZC3H7B, POLQ, BRD3, BRD10, ANKLE2, WDR74, SLC26A5, PLEKHH2, FLRT1, PC, SCYL1, RAB37, FSCN3, ZNF277, CHD5, PHLDB2, STX2, SLC12A9, SLC12A8, MUC4, KLK8, PRKD2, SPTBN2, PROZ, ZCWPW1, RASAL3, KLK11, NEBL, NUP107, ABCA5, POLA2, VLDLR, LRPPRC, CEP170B, GPRC5C, ITGB3, ARF5, CFAP74, EPG5, KASH5, KANK1, PTPRD, GAB1, PLXND1, LRRN3, IFT57, GNPAT, LRP5, NAGPA, RIMBP2, TRPM4, SLC16A6, FUT1, APOH, TNK2, TRIM41, SLC28A3

Column: pone.0187699.s002.xlsx-INDELs_result_filter_strategies-Gene
Genes (7): ERCC1, TRAK1, IGSF3, SMARCA2, NOL11, GLB1L3, MYLK

Column: pone.0187699.s002.xlsx-all_shared_SNPs_PASS-Gene
Genes (635): FLRT1, RFC4, ETFB, EPG5, PSME4, LRPPRC, ADSS1, EYS, MYH13, CARD14, GREB1, IL31RA, KIF26A, CFAP74, FCGR2A, LSM2, DYNC1H1, CHIC2, TRIM41, LAMB4, OR56A5, SLC23A2, AXIN1, B9D2, MTIF2, ZCWPW1, JARID2, GYPB, WDR74, KLHL15, CATSPERD, RBM48, APOBEC3F, EDN1, TNK1, ADAMTS12, TG, SHLD1, IL36B, FLYWCH2, KCNS3, ANKS3, CISD2, SRBD1, GOLGA3, SMC4, RASAL3, SH2D1A, TARBP1, CMTM4, GALC, STIM1, MSH4, RHOT1, VLDLR, MUC4, ANKLE2, STXBP5L, LRRN3, DDRGK1, PDPR, TLE3, LAMB3, PTPRS, XRCC5, PDE4DIP, CPM, SYT15, KASH5, USP7, MIS18BP1, TNS2, CROT, TTLL12, KCNA7, NAGPA, PRIM2, CMTM3, TBC1D20, C1orf198, FADS3, GPATCH1, USP36, AMPD3, ARF5, DCTD, R3HDM4, WWP2, ZNF804A, PLXNA2, TTC39B, ADAM33, GPRIN2, SLC39A8, SMIM29, TRPM1, KDM4B, OR7G1, ARHGDIG, POP7, LAMA1, PRKD2, ABCA5, SEMA4B, GNPAT, LAMB1, ITPR2, TICRR, ERVFRD-1, TMEM230, MGLL, SCAMP5, PTPRD, CPA6, APOBEC4, NCOA7, PSTPIP2, ZNF277, FYCO1, SETBP1, FASTKD4, TBCD, GALNT17, DMRT1, FBXL4, PHTF2, UAP1L1, MRPL20, MMEL1, SART1, CELA2A, SCYL1, TXLNB, NOL9, MYH14, SEMA7A, CARD8, LTBP3, NPR1, KLHDC7A, PROZ, CKAP2L, ZDBF2, FRS3, CCDC146, AHNAK, DOCK11, SF3B3, GSAP, VPS50, CUX1, PLCH2, IRF3, MYO1F, HSPG2, METTL22, SRI, TLE2, TAS2R41, CPEB1, SLC6A7, UTRN, INF2, MAJIN, IQCE, NMRAL1, PRR22, DHX34, MUSK, CYP11A1, MAP2K3, NEUROG1, STAT1, TRPV1, KDM3A, TAF5L, TSPAN1, MS4A4A, RAP1GDS1, SEMA5B, ECPAS, TFE3, ZSCAN18, CASR, MYO3A, CHD2, NADK2, RTN4, NUGGC, GPR137, EXPH5, SEMA3E, SPTLC3, ABCC4, SLC26A5, CCDC8, DPH7, ZNF701, DBNL, SYK, ZNF480, SLC1A5, MORN5, UBE2D4, S100A5, UGP2, DOCK8, DUS3L, PINX1, SLC16A6, SLC14A1, CHGA, KCNAB2, FRZB, KRT37, SDK2, TTL, RMC1, SP110, DENND5A, NUP107, OR51V1, NALCN, SCLT1, DRC4, CORIN, GTPBP1, DPPA4, CD27, RTP4, CHCHD5, BCLAF1, C12orf56, SPTBN2, ULK1, DNAAF8, PLPP2, GSDME, ZNF107, TENM4, SLC25A39, ABI1, NBPF1, ATAD3B, NCKAP1, LACC1, POLQ, CYP39A1, GLB1L2, ENOSF1, BRD3, PODXL2, PLXND1, BRINP2, EBF2, PLAC8, TRIM7, RNF8, ENOX1, SLIT3, TTLL13, PC, NUP133, PPL, LRP5, PPP2R5B, PRCD, MRPL28, ADGRG3, MYO10, COL1A2, CNTN5, PEX1, CDC25B, LUC7L, KLK11, CAMKMT, TUT7, ZNF75D, CLHC1, FBXO40, GIGYF1, KPNA2, NPAS1, NAALADL1, GLDN, FAM131A, GCN1, ZNF500, CCDC86, ARID3A, PHPT1, ATP11B, SPANXN2, PHF12, OR6C76, NDST4, MEGF9, NDUFS8, ABCA8, PSPH, KANK1, NEDD9, IGFL1, ANKRD42, CBX1, TRPM4, TUFT1, POLR1D, RIMBP2, SIVA1, TSPAN33, SLC28A3, DSCAM, CACNA1B, NOL4, CACNA2D4, TRPT1, TES, TMC4, ALG1, NDST1, TTYH2, ELF2, ZNF410, AFG2A, ERAP1, RABAC1, POLDIP3, ADRA1B, POLA2, ILF2, ZC3H7B, PACS2, OLFML2B, TBC1D22A, USP35, ATG2A, CNTLN, KLK8, IFT57, CCDC39, CTDP1, STX2, KHNYN, FSAF1, DKKL1, SLC12A8, DMAC1, ASNS, FANCM, S100A14, APOH, RAP1B, CENPN, ZNF33A, SMOX, TRIM67, SLC15A4, SPICE1, FHIP1B, ITGB3, AHNAK2, DRAM1, BRMS1, SIPA1, MYO3B, EGFL7, CRISPLD2, RNF213, CEP170B, RAB35, CHTF18, RPL3, MIER2, SKI, ULK3, CELSR1, AOX1, CLU, SZT2, FAM20A, PACSIN1, OMA1, ST8SIA2, PDE9A, CLCA2, TIGIT, TACSTD2, PCNA, MPO, UNC5A, KRT38, SLC44A4, EID2, LIN7A, ACADM, DMC1, NMT2, CHRDL2, NFE2L1, DOCK2, CHSY1, PIGQ, NBR1, PNPT1, AARS1, IFT27, UBN1, TK2, METTL21A, LRP1B, AKAP6, IGDCC4, SLC22A10, NOS1AP, CTIF, ZC3H4, FRMPD4, DEFB125, UPK3B, CD93, CEMIP2, FSCN3, TCIRG1, SRP68, RGL1, ASXL3, SVIL, SYNE1, ATP10D, RAB37, OR10K2, SAXO2, PCSK2, NPSR1, CYTH4, RIBC2, E2F7, FBXL13, KRTAP5-9, DLX5, GTPBP10, EFCAB6, KIF7, PATJ, SEC22B, MIB1, DHRS7B, SLC12A9, TMX4, TRRAP, SLC27A6, LIG4, USPL1, ATG2B, UPF3B, ABCB10, PKHD1, TSEN54, GLUD2, EIF4G1, CMYA5, TSC22D4, MND1, PDZD2, PPP5C, NCAM1, ZFP36L1, THOC1, FHL2, RNF144B, ADAM7, CAMK1D, BPTF, TBC1D9, SLC7A8, MYO18B, TYW1B, NIPAL3, PPP4R3B, TGFBRAP1, FGFR4, JOSD2, MOV10L1, AKT1, ZNF598, GPKOW, GANAB, KLF10, GRAMD1B, ZNF449, CD34, NELFB, IL36R, MEPCE, NPEPL1, AMBP, PHLDB2, GPRC5C, RHOBTB1, AGGF1, MEFV, SYT7, XPNPEP2, KCNJ12, RABGGTB, ZNF8, KIF12, PLEKHH2, NACC2, MRO, DTX2, NXPE3, ABHD12, TNK2, ALDH3B1, UNK, PGLYRP2, LRRC17, DHRS13, CREBRF, RIN1, GAB1, IFI44L, ENGASE, TNFRSF4, DDX17, AQP12A, PABPC1L, MS4A1, CAND2, FES, CFAP69, TCHP, TFRC, OR6C68, MLC1, SEZ6, TAB1, TANC1, ERLEC1, DIRAS1, DUSP22, RHBG, L3MBTL3, ISL2, TRAPPC12, RYR2, FRMD7, LPO, CDCA4, FXR1, NOL11, ETFA, ZNF470, RIC1, PGAP6, CALU, USP14, NTM, GARIN1B, SDC1, CD200R1, ATP5F1A, MYOM2, NEBL, SPATA32, TMEM87B, RPL38, GSTA4, FAM120B, DACH2, ATP8A1, ADPRH, TTC22, SCML4, BICDL1, BRD10, WWC2, OSTN, FKBP2, TTC14, GPR75, SLC52A3, TMEM135, ADAMTSL3, GLDC, RIMS2, MGRN1, CC2D2A, ABCA2, BAIAP2L2, SIRT3, OR7G3, MPND, CFAP36, ZAN, SLX4IP, ELP3, MS4A6E, NRIP1, SEMA4D, NSMCE4A, SLC1A1, COPZ2, CHD5, HIVEP1, CRYGA, FUT1, APOBEC1, MRPL27, GLRX5, HBQ1, COLEC12, OSCAR, IGSF11, P2RX7, ARFGAP3, MCTP1, SCNN1B, FPR1, RP1L1, GRID2, SPTA1, NLRP2, ANKRD36, C14orf93, PUSL1, CAPN15, CDS2, RELN, VPS13C, MICAL3, PTPRB

Column: pone.0187699.s002.xlsx-all_shared_INDELs_PASS-Gene
Genes (135): MAP7, NCAPD3, TG, DUSP22, RAB24, COL13A1, HECTD4, SLC9B1, NUP35, NEBL, VCAM1, HIF1A, EDIL3, ANO6, TEP1, TEX55, TRIM49B, SEC22B, NPR1, MUC16, DNAJC14, TVP23B, ITGAE, PSPH, SRA1, TRIML1, TNFRSF11A, RRN3, RYR2, TPX2, B4GALT7, EPYC, RAP1A, CD3D, CTSF, GATAD1, PPM1J, KIF16B, RNF214, GLS, BICDL1, SEH1L, ARID1B, MYLK, DYNC1H1, ELAPOR1, EBF2, TPSD1, TMEM132D, ZNF578, ANKS3, CHRNA7, ADAMTS16, ZFP64, NOL11, NDUFS1, UBE2D3, LRRFIP2, CEBPZ, CRCP, ZFP36L1, DPP8, TGFB2, NLRP7, INF2, AKT1, ASL, TLN2, PROSER3, PTPA, CDH16, APAF1, GOLGA3, OR7G3, NCKAP1, ARHGEF1, HLA-A, FANCM, ZNF443, SEC31B, HEPACAM2, FBXL13, A2ML1, GLB1L3, ZNF738, KCNA7, ICOS, DPYD, MAP4K2, USP36, BRMS1, TLE1, SLC44A5, HEATR3, NAMPT, SMARCA2, SPACDR, PAX4, TASOR2, RABEPK, KDM3A, PEX1, STIP1, SGIP1, MYO3B, RWDD1, IGDCC4, NOL9, KMT2C, GPRIN2, BMPR1B, MANSC1, SMURF1, ALPG, MORN3, HYDIN, MAP2K3, NOS1, PGAP6, UBAP2L, KMT5B, BRWD1, POLR1A, IGSF3, GLT1D1, KLC2, BSPRY, ERCC1, CDC25B, STK38, LRIG3, SAE1, NSMCE4A, TRAK1, NBPF1

Column: pone.0187699.s002.xlsx-all_shared_INDELs_NO_PASS-Gene
Genes (70): CARD11, CDC27, CAPN15, THOP1, WASL, EIF4G2, IL32, TMEM270, SAMD14, PFKFB2, UMODL1, FHDC1, KRTAP10-7, FOXP2, RIT2, TRIOBP, ABHD5, EAPP, COL23A1, PDZD2, SORCS2, CEACAM20, CNTNAP2, FBN3, AIG1, RAB13, LDB3, KPNA2, DNAH17, CCDC9, FBN1, TNIK, CEACAM5, OLFM1, MYO1C, MAX, ABCA10, MAP2K3, ACOXL, ATP10A, DGKI, MIER2, PRSS1, NCOA1, PPIC, PTPN14, MUC16, NOXRED1, ZNF680, NBPF1, EDIL3, PRIM2, CTH, PITPNM1, KMT2C, KCNQ2, USP7, RIMS2, STKLD1, GPRIN2, TMEM80, MYL1, PARP12, SFXN4, EPS8L3, ZNF609, GBP7, TRIM71, KDM1B, EDNRA
